Paper: PMC5342517
Gene lists read by software from the paper's tables and supplementary files (Rummagene). Names were converted to human gene symbols, whatever the organism studied; row order is not kept.

Column: oncotarget-07-69816-s002.xlsx-A_monotonicity_passage_1-Comparing_non-monotonous_responders_to_monotonous_responders_in_passage_1
Caption: non-monotonous responders, while DMRT2, ALDH1L2 and RAB39A expression levels were higher in this group (**Supplementary Table 1A**)
Genes (10): DMRT2 RAB39A POU2AF2 PPP1R9A SEMG1 KLK6 IGFL4 SLC16A4 CALB1 ALDH1L2

Column: oncotarget-07-69816-s002.xlsx-E_Passage_1_gene_expression-Green_mutations_features_to_be_considered
Caption: non-monotonous responders, while DMRT2, ALDH1L2 and RAB39A expression levels were higher in this group (**Supplementary Table 1A**)
Genes (89): FHL2 EPDR1 CLDN16 KLF9 ARNT2 SERPINA1 AADAT ZNF43 NEK2 HPDL KLK6 SPATA18 SDR42E1 NPNT OTULINL HSPG2 FBP1 SLC38A3 TIMP4 SLFN5 CPS1 PMP22 KLHL2 NLRP2 SMC2 ZNF878 MAP7D2 PLXNA2 DMRT2 IGFL2 SACK1D MTERF1 CAMK2D SYNE2 CTSV C1QTNF1 PDGFRL CKMT2 BIK CD200 HNF4A PPP1R9A DRAM1 AGMO CCL20 CRIP1 SLC22A3 SORBS1 TMED6 CYP4F11 DNAJC22 NFIB ZP3 REPS2 RARB LPAR1 MYOF FAR2 SERPINE1 UBE2Q2 RAB39A KIAA1549L PTPRG IFITM2 SEMG1 PDE3B CLDN1 SQOR PLBD1 SLC5A1 FAM3D SGCB ZNF608 PAQR5 DOCK5 ERG NDNF KIAA0825 ATP8A1 NOX1 PLK2 ZNF385A ZNF347 CHST15 IFI6 STARD13 LXN MYLK DPP4
